Paper: PMC11139683
Source: Rummagene, which extracts columns of genes from supplementary tables. Genes are given as human symbols even where the study used another organism, and not in the table's order.

Column: bmb-57-5-244-supple.pdf-0-Genes
Genes (5): KDR, GAPDH, VEGFA, MMP2, MMP9
